Source: Rummagene, which extracts columns of genes from supplementary tables. Genes are given as human symbols even where the study used another organism, and not in the table's order.

Genes (23): NPR2, SUFU, SDHB, ATP2B3, KCNQ1, DRD3, SYTL3, LGALS3, SQSTM1, PTTG1, TINF2, NF1, TSC1, RARB, APC, CDH23, PKD1, DRD4, FGFR2, RUNX2, SSTR4, BRAF, AIP
Column: 41598_2025_Article_8610.nxml-Table_1-Gene

Genes (8): NPR2, RUNX2, DRD3, RARB, BRAF, SYTL3, PTTG1, APC
Column: 41598_2025_Article_8610.nxml-Table_4-Confirmed_genetic_variant_s

Genes (87): DRD2, GADD45G, SSTR2, SLC20A1, CDKN1B, TSC2, CDKN2A, MTBP, MGMT, SDHD, SMOX, DRD1, SSTR5, USP8, PKD1, USP48, MSH2, EFEMP1, AIP, PRDM2, PRLR, SFRP2, FAM90A1, SOX2, RAD21L1, MLH3, RHBDD3, ASTN2, MSH6, DLGAP5, DRD4, MEN1, RASSF1, JAK2, SYTL3, HMGA2, SDHA, SDK2, FSHB, CXCR2, BRAF, PTTG2, GNAS, PRKCD, MLH1, MSH5, VAT1L, E2F1, RYR2, FGFR2, ZSCAN23, HMGA1, DRD5, TSC1, CELSR1, ESR1, RUNX1, CLRN1, MAX, HDAC2, CABLES1, POMC, LGALS3, VHL, THBS1, SDHC, SSTR1, CWH43, STAT3, DICER1, CCNB2, ING2, RUNX2, NF1, EDN1, MMP9, DRD3, FOXL2, PRKACB, PTTG1, R3HDM2, IL6R, SSTR4, IGSF1, SDHB, CDH23, PRKAR1A
Column: 41598_2025_8610_MOESM1_ESM.docx-0-Gene_Name_Symbol

Genes (24): CDH23, RUNX2, SUFU, PKD1, DRD3, RARB, NF1, TSC1, SQSTM1, FGFR2, ATP2B3, SDHB, SYTL3, BRAF, PTTG1, SSTR4, TINF2, NR5A1, DRD4, LGALS3, NPR2, APC, AIP, KCNQ1
Column: 41598_2025_8610_MOESM2_ESM.docx-0-Gene

Paper: PMC12234825
